Paper: PMC6731614
Gene lists read by software from the paper's tables and supplementary files (Rummagene). Names were converted to human gene symbols, whatever the organism studied; row order is not kept.

Column: 12935_2019_933_MOESM1_ESM.docx-0-Gene_Name
Caption: studies in a representative set of 72 (36 pairs) samples showed down-regulated expression of miR-**1**  Additional file 1: Table S1. Percentage methylation values of 10 CpG positions: identified to be up regulated or down regulated in association with miR-145 expression under both in-vitro (Mock, miR-145) and in-vivo (Stage 1 + 2, Stage 3 + 4, Node 0, Node 1, Node 2, Node 3) and conditions
Genes (6): BCL2 CHEK2 KAT5 RNF8 TNFRSF10B TP53
